Gene lists read by software from the paper's tables and supplementary files (Rummagene). Names were converted to human gene symbols, whatever the organism studied; row order is not kept.

Genes (6): SETD3 SETD6 SETD1A SETD1B SETD5 SETD2
Column: fimmu-17-1725917.nxml-Table_2-Member

Paper: PMC12876154
